Paper: PMC12226722
Gene lists read by software from the paper's tables and supplementary files (Rummagene). Names were converted to human gene symbols, whatever the organism studied; row order is not kept.

Column: 41598_2025_8490_MOESM1_ESM.xlsx-S12-Unnamed_2
Genes (45): PECAM1 APP HLA-DRB5 HLA-F TNFSF12 SFTPD LCK HLA-DMA MIF THBS1 LGALS9 IL16 CD69 CD55 HLA-B HLA-E HLA-DPB1 HLA-DRA HLA-DOA ICAM1 HLA-DQA2 F11R HLA-DMB HLA-DQA1 APOE NAMPT CD99 LAIR1 PTPRC C3 HLA-A IFNG RETN CLEC2D SPP1 PPIA HLA-DQB1 TGFB1 HLA-DRB1 TGM2 ICAM2 HLA-C CLEC2B HLA-DPA1 ANXA1

Column: 41598_2025_8490_MOESM1_ESM.xlsx-S12-Unnamed_3
Genes (32): PECAM1 CD4 CD47 CD74 PTPRC NR1H2 SDC4 CD8B MRC1 KLRB1 SORL1 RORA SPN CAP1 FPR3 CD36 F11R CD99 PTGER2 PILRA TNFRSF12A FPR1 ADGRE5 LILRB1 PILRB LILRB4 BSG CD8A CD44 HAVCR2 ADGRG1 P4HB

Column: 41598_2025_8490_MOESM1_ESM.xlsx-S13-Unnamed_2
Genes (5): HLA-DRB1 HLA-DQB1 HLA-DPB1 HLA-DRA HLA-DPA1
